Paper: PMC9609616
Gene lists read by software from the paper's tables and supplementary files (Rummagene). Names were converted to human gene symbols, whatever the organism studied; row order is not kept.

Column: microorganisms-10-02075.nxml--Cytokine
Caption: levels were lower in patients with extrapulmonary TB compared to those with pulmonary TB (**Table 5**)  Evaluation of cytokine levels by logistic regression between the group with pulmonary TB and extrapulmonary TBORIFN-γTNF-αIL-6IL-2IL-4IL-10IL-17
Genes (5): IL10, IL17A, IL2, IL4, IL6
